Paper: PMC8250429
Gene lists read by software from the paper's tables and supplementary files (Rummagene). Names were converted to human gene symbols, whatever the organism studied; row order is not kept.

Column: Data_Sheet_1.XLS-differentially_expressed_genes-差异表达基因共有267个_Ratio_H1299KD_H1299NC
Caption: Click here for additional data file
Genes (206): ABCB6, ADM, ADTRP, ALDOA, ANG, ANGPTL4, AP1M2, ARL6IP1, ARRDC3, ASGR1, ASPM, BANF1, BEX4, BHLHE40, BMAL1, BTG1, BUB1, C5, CACNB3, CACNG7, CALB2, CCNA2, CCNB1, CCNB2, CCNG2, CD164, CDC20, CDCA3, CDCA7, CDH24, CDKN1A, CDKN3, CENPE, CENPM, CFD, CHORDC1, CHRFAM7A, CKAP2, CLDN14, CLDN15, CLEC2B, CPNE5, CRABP2, CRIP1, DDIT4, DEPDC1, DEPDC1B, DEPP1, DHRS3, DKK1, DLC1, DLGAP5, DNMT1, DPEP3, DPP9, DSP, DUSP5, ECT2, EFNA3, EGR1, EIF4EBP1, ENO1, ENO2, ERO1A, F11R, FAM219A, FANCD2, FBXO2, FLNB, FYN, GABARAPL1, GAPDH, GCSH, GEMIN6, GFPT2, GJA10, GLRX, GOLGA6A, GPR137B, GPR160, GSTM3, GTSE1, GYS1, H2AC6, HCFC1R1, HK1, HK2, HLA-C, HMOX1, HOOK2, HRG, IDS, IER3, IFT122, IL11, IL1RAP, ING3, INSIG2, ITGA2, ITGA5, ITGB3BP, ITPR3, JAG2, KCTD11, KIF18A, KIF20A, KIFC2, KLF7, KPNA2, KREMEN2, LACTB2, LAT2, LDHA, LRR1, LTBP2, MAP1LC3B, MCF2, MCL1, MCM5, MGLL, MME, MMP1, MXI1, NDC80, NDRG1, NEK2, NFIL3, NGFR, NOL6, NPEPL1, NPR2, NT5DC1, P4HA1, P4HA2, P4HB, PCNA, PDK1, PER1, PFKFB4, PGK1, PINK1, PLEK2, PLK1, PLOD2, PMCH, PMEPA1, PORCN, PPP1R3B, PPP1R3C, PPP2R5B, PROCR, PTPN2, PTPRR, RFC3, RNF128, RNF24, RNMT, RPA3, RRAGD, S1PR4, SAT1, SCFD2, SEC14L2, SEC61G, SERPINE1, SERTAD1, SFPQ, SLC16A3, SLC17A1, SLC20A1, SLC2A1, SMC4, SPAG4, SPP1, SRPX2, STC1, STXBP1, SYTL2, TAF9B, TGFBI, TGFBR2, THBS1, TIGD1, TIMP1, TMEM237, TMPO, TNC, TNFRSF10B, TNFRSF10C, TNFRSF10D, TNNT1, TONSL, TPI1, TPM4, TPX2, TRIB3, TROAP, TSBP1, TTK, TXNRD1, VEGFA, VKORC1, VLDLR, VPS4B, WNT7A, ZNF395

Column: Data_Sheet_1.XLS-differentially_expressed_genes-Unnamed_21
Caption: Click here for additional data file
Genes (248): ABCB6, ACTR3B, ADM, ADTRP, ALDOA, ANGPTL4, AP1M2, ARL14, ARL6IP1, ARLN, ARRDC3, ASGR1, ASPM, BANF1, BEX4, BHLHE40, BMAL1, BORA, BTG1, BUB1, C12orf76, C1orf56, C5, CACNB3, CACNG7, CALB2, CALCOCO1, CCNA2, CCNB1, CCNB2, CCNG2, CCNY, CD164, CDC20, CDCA3, CDCA7, CDCP1, CDH24, CDKN1A, CDKN3, CENPE, CENPM, CFD, CHAC2, CHORDC1, CIP2A, CKAP2, CLDN14, CLDN15, CLEC2B, CNIH3, COXFA4L3, CPNE5, CRABP2, DCAKD, DDIT4, DEPDC1, DEPDC1B, DEPP1, DHRS13, DHRS3, DKK1, DLC1, DLGAP5, DNMT1, DPEP3, DPP9, DPY19L4, DSCC1, DSP, DUSP5, E2F8, ECT2, EFNA3, EGR1, EIF4EBP1, EMG1, ENO1, ENO2, ERO1A, ERRFI1, F11R, FAM162A, FAM219A, FANCD2, FBXO2, FLNB, FYN, GABARAPL1, GAPDH, GEMIN6, GFPT2, GINS4, GJA9, GNL3L, GOLGA6D, GOLGA8A, GPR137B, GPR160, GSTM3, GTSE1, GYS1, H2AC6, HCFC1R1, HILPDA, HK1, HK2, HMOX1, HOOK2, HRG, HYLS1, IDS, IER3, IFT122, IL11, IL1RAP, ING3, INSIG2, ITGA2, ITGA5, ITGB3BP, ITPR3, JAG2, KIF18A, KIF20A, KIFC2, KNSTRN, KREMEN2, LACTB2, LAT2, LDHA, LMBR1L, LRR1, LRRC7, LTBP2, MAP1LC3B, MCF2, MCL1, MCM5, MGLL, MME, MMP1, MND1, MXI1, MYH15, NARF, NDC80, NDRG1, NEK2, NFIL3, NGFR, NOL6, NOP58, NPR2, NT5DC1, NUCKS1, P4HA1, P4HA2, P4HB, PAGE5, PBK, PCNA, PDK1, PER1, PFKFB4, PGK1, PIMREG, PINK1, PLCXD1, PLEK2, PLK1, PLOD2, PMCH, PMEPA1, PORCN, PPA2, PPP1R13L, PPP1R3B, PPP1R3C, PPP2R5B, PRMT3, PROCR, PSRC1, PTPN2, PTPRR, RFC3, RNASEH2B, RNF128, RNF24, RNMT, RPA3, RRAGD, S1PR4, SAT1, SCFD2, SEC14L2, SEC61G, SEL1L3, SERPINE1, SERTAD1, SFPQ, SLC16A3, SLC17A1, SLC20A1, SLC2A1, SMC4, SPAG4, SPC25, SPDL1, SPP1, SRPX2, STC1, STXBP1, SYTL2, TCEAL8, TEDC2, TGFBI, TGFBR2, THBS1, TIMP1, TLE6, TMCC3, TMEM156, TMEM177, TMEM237, TMEM44, TMEM45A, TMPO, TNC, TNFRSF10B, TNFRSF10C, TNFRSF10D, TNNT1, TONSL, TPM4, TPX2, TRIB3, TROAP, TTK, TXNRD1, VEGFA, VKORC1, VLDLR, VPS4B, WNT7A, ZNF395, ZNF689, ZNRF1

Column: Data_Sheet_1.XLS-differentially_expressed_genes-Unnamed_25
Caption: Click here for additional data file
Genes (207): ABCB6, ADM, ADTRP, ALDOA, ANG, ANGPTL4, AP1M2, ARL6IP1, ARRDC3, ASGR1, ASPM, BANF1, BEX4, BHLHE40, BMAL1, BTG1, BUB1, C5, CACNB3, CACNG7, CALB2, CCNA2, CCNB1, CCNB2, CCNG2, CCNY, CD164, CDC20, CDCA3, CDCA7, CDH24, CDKN1A, CDKN3, CENPE, CENPM, CFD, CHORDC1, CHRFAM7A, CKAP2, CLDN14, CLDN15, CLEC2B, CPNE5, CRABP2, CRIP1, DDIT4, DEPDC1, DEPDC1B, DEPP1, DHRS3, DKK1, DLC1, DLGAP5, DNMT1, DPEP3, DPP9, DSP, DUSP5, ECT2, EFNA3, EGR1, EIF4EBP1, ENO1, ENO2, ERO1A, F11R, FAM219A, FANCD2, FBXO2, FLNB, FYN, GABARAPL1, GAPDH, GCSH, GEMIN6, GFPT2, GJA10, GLRX, GOLGA6A, GPR137B, GPR160, GSTM3, GTSE1, GYS1, H2AC6, HCFC1R1, HK1, HK2, HLA-C, HMOX1, HOOK2, HRG, IDS, IER3, IFT122, IL11, IL1RAP, ING3, INSIG2, ITGA2, ITGA5, ITGB3BP, ITPR3, JAG2, KCTD11, KIF18A, KIF20A, KIFC2, KLF7, KPNA2, KREMEN2, LACTB2, LAT2, LDHA, LRR1, LTBP2, MAP1LC3B, MCF2, MCL1, MCM5, MGLL, MME, MMP1, MXI1, NDC80, NDRG1, NEK2, NFIL3, NGFR, NOL6, NPEPL1, NPR2, NT5DC1, P4HA1, P4HA2, P4HB, PCNA, PDK1, PER1, PFKFB4, PGK1, PINK1, PLEK2, PLK1, PLOD2, PMCH, PMEPA1, PORCN, PPP1R3B, PPP1R3C, PPP2R5B, PROCR, PTPN2, PTPRR, RFC3, RNF128, RNF24, RNMT, RPA3, RRAGD, S1PR4, SAT1, SCFD2, SEC14L2, SEC61G, SERPINE1, SERTAD1, SFPQ, SLC16A3, SLC17A1, SLC20A1, SLC2A1, SMC4, SPAG4, SPP1, SRPX2, STC1, STXBP1, SYTL2, TAF9B, TGFBI, TGFBR2, THBS1, TIGD1, TIMP1, TMEM237, TMPO, TNC, TNFRSF10B, TNFRSF10C, TNFRSF10D, TNNT1, TONSL, TPI1, TPM4, TPX2, TRIB3, TROAP, TSBP1, TTK, TXNRD1, VEGFA, VKORC1, VLDLR, VPS4B, WNT7A, ZNF395
